Gene lists read by software from the paper's tables and supplementary files (Rummagene). Names were converted to human gene symbols, whatever the organism studied; row order is not kept.

Genes (8): F10, F9, F7, F3, ATP5PF, F8, F5, F2
Column: 13346_2022_Article_1249.nxml--Formulation_code_and_composition

Paper: PMC9576317
